Paper: PMC9803567
Source: Rummagene, which extracts columns of genes from supplementary tables. Genes are given as human symbols even where the study used another organism, and not in the table's order.

Column: BMRI2022-9740066.nxml--Target
Caption: binding energies for the following major targets: EGFR, MYC, AKT1, CASP3, CCND1, and ERBB2 (**Table 3**)  Molecular docking information of luteolin with major targetsEGFRMYCAKT1CASP3CCND1ERBB2
Genes (6): AKT1, CASP3, CCND1, EGFR, ERBB2, MYC
